Source: Rummagene, which extracts columns of genes from supplementary tables. Genes are given as human symbols even where the study used another organism, and not in the table's order.

Genes (7): CCL5, CX3CL1, CXCL1, CCL2, CXCL12, CXCL8, CCL20
Column: fimmu-16-1689695.nxml-Table_1-Chemokines

Genes (5): CCR5, CCR7, CCR6, CX3CR1, CCR2
Column: fimmu-16-1689695.nxml-Table_1-Receptor

Genes (5): CXCR2, CXCR4, CCR5, CCL3, CCL5
Column: fimmu-16-1689695.nxml-Table_2-Target

Genes (6): CXCR1, CXCR2, CCR4, CXCR4, CCR2, CCR5
Column: fimmu-16-1689695.nxml-Table_3-Target

Paper: PMC12722864
